Paper: PMC8938904 (part 2 of 4)
Source: Rummagene, which extracts columns of genes from supplementary tables. Genes are given as human symbols even where the study used another organism, and not in the table's order.

Column: NIHMS1772547-supplement-Table_S12.xlsx-beta_minor-gene
Genes (974): A1CF, ABCA2, ABCA3, ABCC8, ABCC9, ABHD17A, ABHD3, ACAA1, ACBD3, ACO2, ACP2, ACSL1, ACTB, ACTR3, ADAM9, ADCYAP1, ADK, ADRA2A, AFF1, AGPAT2, AK6, AKIRIN2, AKR7A2, AKT3, ALDH1A1, ALDOA, ALPK3, AMY2A, ANKH, ANKRD37, ANP32B, ANXA2, ANXA4, AP1M1, AP1S2, AP3B1, AP5Z1, APC, AQP1, ARAF, ARG2, ARHGEF10L, ARL4D, ARL6IP1, ARMH3, ARPC1B, ARX, ASB9, ASCL2, ATP2A3, ATP5MF, ATP5MJ, ATP5MK, ATXN7L3B, AVL9, AXIN1, B2M, B3GAT3, B4GALT7, BACE2, BANP, BAZ1A, BCL7B, BCL7C, BFAR, BHLHE41, BID, BIN1, BIRC2, BMP5, BNIP3L, BOD1L1, BOLA2B, BRI3, BTBD8, C15orf61, C1QL1, C1orf122, C1orf52, C21orf91, C2orf76, C5orf15, CACNA1H, CACNB2, CADM1, CALD1, CALM2, CAMK2G, CAMK2N1, CAMK2N2, CAPN13, CARHSP1, CASP4, CBX4, CCDC92, CCR10, CD14, CD164, CD44, CD47, CD74, CD81, CDADC1, CDC34, CDK5R1, CDKN1C, CDKN2D, CDO1, CDS1, CELA2A, CELA3A, CELA3B, CENPB, CEP89, CHST8, CIROZ, CKMT1B, CLASP2, CLCN7, CLDN10, CLDN4, CLDN7, CLGN, CLINT1, CLIP1, CLPS, CLTA, CLU, CMTM8, CMTR1, CNBD2, CNIH2, CNN3, CNNM2, CNNM3, COBLL1, COG3, COMTD1, COPRS, COPZ1, COQ10A, COQ5, COQ6, COQ9, COX16, CPA1, CPA2, CPB1, CPD, CPEB4, CPLX2, CPPED1, CPT2, CRADD, CREBRF, CREBZF, CREM, CRIM1, CRIP1, CRMP1, CRYAB, CRYBA2, CSNK1G2, CTDNEP1, CTRB1, CTRB2, CTRC, CTSB, CTU2, CUL4A, CUZD1, CXCL16, CXCL2, CXCL8, CXXC5, CYBA, CYCS, CYP3A5, CYSTM1, CYYR1, DCAF5, DCBLD1, DCBLD2, DCTN4, DDX10, DDX42, DEDD2, DEFB1, DEK, DENND5B, DFFA, DHCR7, DIPK1B, DLK1, DMAC1, DMTN, DNAJB2, DNAJB9, DNAJC1, DNAJC12, DNER, DOCK7, DPP4, DSG2, DSTYK, DTX3L, DUSP26, DUSP28, DUSP4, DUSP8, DYNC1I1, EBPL, ECI1, ECPAS, EEF1A2, EEIG1, EGR1, EHBP1L1, EIF2B3, EIF4A3, EIF5A, ELF3, ENDOG, ENTPD3, ERCC6, ERICH5, ERO1B, ETFA, EVA1A, EZR, F11R, FABP5, FAM117A, FAM222A, FAM227B, FAM228B, FAM229B, FAM3B, FAP, FBXL15, FBXL16, FBXO32, FBXO33, FBXW5, FCF1, FEV, FFAR4, FICD, FOXK2, FOXN2, FOXP2, FOXP4, FRMD4B, FXN, FXYD3, FXYD5, FXYD6-FXYD2, GAD2, GAK, GAMT, GATAD1, GATM, GBA2, GCA, GCC2, GCG, GCSH, GJD2, GLI4, GLIPR2, GLRX, GLS, GLUL, GMNN, GNA11, GNA12, GNAI1, GNAI2, GNAO1, GNAS, GNG5, GOLGA3, GOLGB1, GPC6, GPM6A, GPN3, GPX3, GRAMD2B, GRAMD4, GREM1, GSK3B, GSN, GSTA1, GTF2H2, GTF2H2C, GTF2H5, GTF3C2, GXYLT1, H1-0, H2AC25, H2AX, H2BC21, H3-3B, HABP4, HADH, HAGHL, HDAC2, HDAC9, HES1, HHATL, HIGD1A, HLA-B, HLA-C, HLA-E, HLA-F, HLTF, HMBOX1, HMGB3, HMGN2, HNRNPA1, HNRNPA1L3, HNRNPA2B1, HOPX, HSBP1, HSBP1L1, HSD17B10, HSF1, HSPA1A, HSPA4, HSPA6, HSPB6, HSPBP1, ICAM1, ICE1, ID2, IDH2, IDH3A, IFI6, IFITM2, IFITM3, IL1R1, IL32, ILKAP, IMMP1L, IMPA2, IMPDH1, INA, ING2, INHBA, INPP5F, INS, INSR, IP6K1, IRX2, ISCA2, ISG15, ISL1, ITGB8, ITPR3, JARID2, JHY, JMY, JPT1, JPT2, JUP, KAT2B, KCMF1, KCNA5, KCNH2, KCNJ8, KCNK12, KCNK16, KCNQ2, KCTD12, KDM2A, KDM6A, KGD4, KHDC4, KIF13B, KIF1B, KIF3C, KIFC3, KLF16, KLF9, KLHDC2, KLHL41, KLHL42, KLK1, KRT19, KRTCAP2, KRTCAP3, LACTB, LAMTOR5, LARS1, LBH, LDHA, LETMD1, LGALS3, LMCD1, LMO2, LOXL4, LPP, LRP3, LRR1, LRRC10B, LRRC24, LRRC37B, LRRC42, LRRTM4, LSAMP, LY6E, LYRM9, MACC1, MAD2L1BP, MADD, MAFA, MAN1A2, MAN2C1, MAP1A, MAP1LC3A, MAP3K3, MAP7, MAPK8IP2, MARCHF2, MARCHF9, MARCKSL1, MBNL1, MCC, MCRIP2, MCUR1, ME3, MEF2A, MEIS3, MESP1, METRN, MFHAS1, MGST1, MIA3, MICAL3, MICOS10, MIIP, MISP3, MITD1, MIX23, MMD, MMGT1, MMP7, MNAT1, MNX1, MPDU1, MPHOSPH10, MPHOSPH6, MPP1, MRC1, MRGBP, MROH8, MRPL1, MRPL13, MRPL24, MRPL27, MRPL35, MRPL48, MRPS14, MRPS18A, MRPS25, MRPS28, MRRF, MSANTD3, MSL1, MT-ATP6, MT-ATP8, MT-CO2, MT-CO3, MT-CYB, MT-ND1, MT-ND3, MT-ND5, MT1G, MTCH2, MTDH, MTRFR, MTUS1, MUC13, MVP, MXD4, MXRA7, MYADM, MYCBP2, MYH10, MYL12A, MYL9, MYO10, MYSM1, MYT1, MZF1, MZT2A, NAA25, NAA30, NAGA, NAGLU, NAMPT, NAP1L2, NARS2, NAT16, NBL1, NCLN, NDUFA13, NDUFA3, NDUFAF1, NDUFAF4, NDUFB1, NDUFB3, NDUFB6, NECAB3, NECTIN3, NEGR1, NELFB, NFKBIA, NFX1, NFXL1, NKX6-1, NME2, NME7, NMRK1, NOL11, NOL4L, NOP16, NPC2, NPM3, NPNT, NPTX2, NR0B1, NR0B2, NR2F6, NRBF2, NSD3, NSG1, NT5DC2, NTRK2, NUBP1, NUCB2, NUMA1, NUPR2, OCLN, OGDHL, OLFM1, OLFM2, ORC2, OSBP, OTULINL, OXLD1, P2RX4, P4HTM, PACSIN2, PAF1, PAK1IP1, PARD6A, PARVB, PAX6, PBX2, PBXIP1, PCDH7, PCMTD1, PCSK1, PDE3B, PDHA1, PDIA2, PDK4, PDLIM3, PDSS2, PDX1, PDXK, PEG10, PEG3, PERP, PET100, PEX39, PFDN6, PGP, PHACTR2, PHC2, PHF1, PHF5A, PHYHIPL, PIK3IP1, PIKFYVE, PIM1, PIM3, PINK1, PITPNC1, PJA2, PKIB, PKN1, PKP2, PKP3, PLA2G1B, PLAAT4, PLCB4, PLCE1, PLEKHA3, PLK2, PLP2, PLSCR1, PMAIP1, PNLIP, PNLIPRP1, PNO1, PNPLA2, POLR1C, POLR2G, POLR2L, POMGNT2, PON3, PPIA, PPP1CA, PPP1R14B, PPP1R1A, PPP2R2B, PPP2R5B, PPP6R1, PRDM4, PRIMPOL, PRKACB, PRKAR2B, PRPF18, PRSS1, PRSS2, PRSS3, PRUNE2, PSD, PSENEN, PSMA2, PSMA4, PSMB10, PSMB8, PSMB9, PSMD3, PSMD7, PSMD9, PSME1, PTAR1, PTGR3, PTMS, PTP4A1, PTP4A3, PUM3, PUS7L, QDPR, RAB10, RAB11B, RAB26, RAB39B, RAB3GAP2, RAB8A, RAC3, RALB, RALBP1, RALGAPA1, RALGAPB, RALGDS, RAPH1, RARRES2, RASD1, RASGEF1A, RASGRF1, RB1CC1, RBBP6, RBFA, RBM47, RBP4, RBX1, RCBTB1, REG1A, REG1B, REG3A, REG3G, RETREG1, REV3L, REX1BD, RFNG, RFX6, RGS14, RGS16, RGS2, RGS4, RHOB, RHOC, RIC8B, RIOK3, RIPOR1, RNASEK, RNASET2, RNF138, RNF157, RNF169, RNF187, RNF213, RNF34, RNF38, ROBO1, ROMO1, RORB, RORC, RPL7, RPP21, RPS29, RPS4X, RRAGD, RRP1, RRP15, RRP36, RRP7A, RSAD2, RXRG, S100A10, S100A11, S100A16, SALL2, SAMD1, SAMD11, SAP30, SAT1, SAYSD1, SCAF8, SCD5, SCG3, SCN1B, SCP2, SDC4, SDHAF1, SDHAF4, SDHC, SDHD, SEC11C, SECISBP2L, SELENOW, SEPHS1, SEPTIN1, SEPTIN3, SERPINA1, SERPINA5, SERPING1, SETD1A, SF3B3, SGK3, SH3GLB2, SH3RF1, SHARPIN, SHISAL2B, SHPRH, SIPA1L2, SIVA1, SIX3, SLC12A9, SLC22A17, SLC25A29, SLC25A36, SLC35B2, SLC35D2, SLC39A1, SLC40A1, SLC4A10, SLC4A4, SLC6A6, SLC7A2, SLC7A5, SLC8A1, SLC9A3, SMIM24, SMOC1, SNAPIN, SNCB, SNRNP27, SNRPE, SNRPG, SNTG1, SNX13, SOCS2, SOD2, SORL1, SORT1, SOX12, SOX4, SPAG6, SPATS2L, SPC25, SPINK1, SPIRE1, SPP1, SPSB3, SPTB, SPTSSA, SPTSSB, SQOR, SRD5A1, SREBF1, SRP68, SRPRB, SRRM2, SRSF3, SSR4, SSX2IP, ST14, STARD10, STK11, STK3, STK35, SUCO, SUGP2, SURF1, SURF2, SYBU, SYDE2, SYNE2, SYT13, SYT16, SYT7, TAB2, TAC1, TACSTD2, TAGLN3, TANGO2, TAPBP, TAPBPL, TAPT1, TAX1BP3, TBC1D1, TBC1D15, TBC1D24, TBC1D4, TBC1D9B, TCAF1, TCEAL1, TCF7, TENM3, TERF2, TES, TESK1, TET2, TFE3, TFF3, TFPI, TFRC, TGFBR3L, TGM2, THEM4, THUMPD2, TICAM1, TIMM17B, TIMP2, TLE1, TLE4, TLE5, TLK2, TM4SF1, TM4SF4, TM7SF3, TMA16, TMED6, TMEM132A, TMEM14A, TMEM150C, TMEM151A, TMEM176A, TMEM176B, TMEM179, TMEM198, TMEM236, TMEM37, TMEM45B, TMEM59L, TMEM61, TMEM63C, TMEM64, TMSB10, TMSB4X, TNFRSF12A, TNFSF12, TNIP2, TOMM20, TOR3A, TPGS2, TPI1, TPPP3, TPRG1L, TRAPPC1, TRAPPC13, TRIM56, TRMT13, TRNT1, TRRAP, TSPAN1, TSPAN13, TSPAN15, TSPAN4, TSPAN6, TSPAN8, TSPO, TSPYL2, TTL, TUBB2A, TUBB2B, TUSC1, UBA5, UBA6, UBALD2, UBE2E2, UBE2H, UBE2M, UBE2N, UBE2Q1, UBE2V2, UBN1, UBN2, UBR2, UBTD1, UBXN7, UCHL1, UGT8, UHMK1, UMPS, UNC119, UQCR11, USP12, USP25, USP47, USP7, UTP11, VAMP8, VBP1, VEGFA, VEGFB, VIM, VLDLR, VPS4A, VSTM2L, WASF3, WASL, WBP4, WDR5, WDR59, WDR77, WFS1, WIPI2, WNT4, XPNPEP1, XPO6, YBEY, YBX3, YPEL2, YPEL3, YY1, ZBED3, ZBTB44, ZC3H6, ZDHHC12, ZFP36, ZFP36L1, ZFPM1, ZKSCAN8, ZNF280D, ZNF292, ZNF32, ZNF358, ZNF385D, ZNF511, ZNF579, ZNF598, ZNF605, ZNF626, ZNF641, ZNF667, ZNF775, ZNG1B

Column: NIHMS1772547-supplement-Table_S12.xlsx-delta-gene
Genes (428): AASDH, ABCG1, ABHD17A, ABR, ACAA1, ACBD6, ACP2, ADCYAP1, AKAP8L, AKIP1, AKT1, ALAS1, ALG3, ANGEL2, ANKHD1, ANKLE2, ANTKMT, ANXA2, ANXA4, APIP, AQP3, ARG2, ARHGEF35, ARL4C, ARL8A, ARPC1B, ARRDC4, ASCL1, ASCL2, ASXL2, ATF6B, ATMIN, B2M, BABAM1, BAG3, BAMBI, BIN1, BOD1L1, BSPRY, C1QL1, C2CD4A, CALD1, CAMK2G, CAMK2N2, CAMSAP3, CAMTA1, CARS2, CASP4, CCND2, CCND3, CD44, CD81, CDC34, CDK5RAP3, CELF3, CEP295, CES2, CFAP276, CGRRF1, CHM, CHTOP, CKLF, CLDN7, CMSS1, CMTM8, CNBD2, CNN3, CNP, COPRS, CPT2, CRADD, CREM, CRY2, CSNK1G2, CSNK2A2, CTBS, CTSB, CUTC, CXCL8, CYP20A1, CYS1, DBP, DDIT3, DDX24, DDX42, DEFB1, DFFA, DHCR24, DHX32, DLK1, DMTN, DNAJB1, DNAJB2, DNAJC1, DPM3, DUS1L, DYNC1I2, EBPL, EEF1A2, EGR1, EID2, EID2B, ELF3, ENTPD3, EPAS1, ERG28, ERGIC2, ERLN, ETV1, EVA1A, EXOSC3, FABP5, FAM50A, FAM81B, FBXL15, FBXO32, FCF1, FHIP2A, FN3K, FNDC3B, FRS2, FXYD3, GABRG2, GADD45G, GAMT, GAP43, GCA, GEM, GHRH, GKAP1, GLRX, GNA11, GNG5, GOLGB1, GPX3, GRIPAP1, GRK2, GSK3A, GSTT2B, GTF2H2, GTF2H5, GTF3C4, H2AC25, H2AX, HAGH, HAGHL, HDAC5, HDHD3, HES1, HIGD1A, HLA-B, HLA-C, HLA-E, HLF, HMGB3, HOOK3, HRK, HSBP1, HSBP1L1, HSF1, HSP90AA1, HSPA1A, HSPA4, ID2, IDH3A, IER3, IFITM3, IGSF10, IL17RC, IL32, ILRUN, INHBA, INS, IRF1, ISL1, JPT1, JPT2, KAT6B, KAT8, KCTD12, KDM2A, KDM5B, KGD4, KLHL24, KRT19, LDHA, LRP3, LSM6, LY6E, MAFG, MAGI1, MAGOHB, MAP2K2, MAP7D1, MAPKAPK5, MARCHF9, MBOAT4, MCRS1, MCUR1, MDK, MEST, METRN, METTL2B, MIB2, MKNK2, MKRN1, MMP7, MPHOSPH6, MRPL27, MRPS14, MRPS17, MRPS28, MSMB, MT-ATP6, MT-ATP8, MTCH1, MTUS1, MYH10, MYO10, MZT2A, NAGK, NAGLU, NAMPT, NASP, NAV1, NCSTN, NDUFA3, NDUFB3, NEDD4L, NEFM, NFKBIZ, NOA1, NOL8, NPC2, NPM3, NPW, NR2F6, NT5C, NTRK2, NUP160, OLFM1, ORAI3, ORC3, OTUD1, PAPPA2, PCSK1, PDHB, PDK4, PEG10, PELI3, PER1, PER3, PEX13, PFKFB2, PGLS, PIM3, PIP4P1, PIP5K1A, PISD, PITHD1, PKN1, PLCG2, PLEKHA3, PLK2, PLP2, POMGNT1, PPIA, PPIL6, PPM1G, PPP1R11, PPP1R14B, PRG4, PRPSAP2, PRRC2A, PSMB9, PSMD3, PSMD7, PSME2, PUS7L, RAB12, RABIF, RAI2, RASSF1, RB1CC1, RBM33, RBM38, RBM43, RBM47, REG3A, REV3L, RFK, RFX6, RGS17, RGS4, RHOC, RIDA, RIOK3, RLIG1, RMND5A, RNF187, RNF213, RRAGD, RRP36, RWDD4, S100A11, S100A13, S100A16, S100A6, SAP30L, SART1, SDC4, SDHAF1, SEC23B, SELENOW, SEPHS1, SERP2, SETD6, SH3GL1, SH3GL2, SHARPIN, SIK2, SIK3, SKAP2, SLBP, SLC22A17, SLC25A16, SLC25A36, SLC2A4RG, SLC35B2, SMC1A, SNAPIN, SNCA, SOD2, SOX4, SPAG9, SPATS2L, SPIRE1, SPON2, SPP1, SPTSSA, SSBP2, STARD10, STAT1, TACO1, TACSTD2, TAF10, TAPBP, TAPBPL, TAX1BP3, TCEA2, TEF, TENT4B, TET2, TFDP2, TFPI, TFPI2, TFRC, THAP11, TINF2, TK2, TLK1, TM2D1, TM4SF4, TMED6, TMEM179, TMEM216, TMEM218, TMEM243, TMEM37, TMEM54, TMEM68, TMSB10, TMSB4X, TP53I13, TPRG1L, TRAPPC1, TRIB1, TRMU, TRPT1, TSPAN31, TSPAN33, TSPYL2, TTBK2, TTC39C, TTC5, UBAC1, UBE2J2, UBE2L6, UBE2M, UBE2N, UBE2R2, UBE2S, UBXN6, UIMC1, ULK1, UNC119, USH1C, USP2, UTP11, VEGFB, VPS41, VPS4A, VRK3, WDR37, WFS1, WHAMM, WNT4, YBX3, YPEL3, ZBED3, ZBTB24, ZC3HAV1, ZDHHC12, ZFP36, ZFP36L1, ZFPM1, ZNF326, ZNF358, ZNF451, ZNF483, ZNF511, ZNF524, ZNF555, ZNF687, ZNF853, ZNHIT2, ZRANB1, ZSCAN2

Column: NIHMS1772547-supplement-Table_S12.xlsx-duct_acinar_related-gene
Genes (422): ABCA2, ABCG1, ABHD17A, ABHD8, ACHE, AGAP3, AK6, ALDH1A1, ALDH1A3, ALYREF, AMBP, AMY2B, ANKRD1, ANKRD16, ANKRD29, APOC1, APOH, ARF4, ARFRP1, ARL4D, ASF1A, ASPH, ASPNAT, ATAD2, ATF3, ATF4, ATF5, ATP6V1C1, AVIL, AZIN1, B2M, B3GAT2, BAALC, BACC1, BACE1, BCL7C, BEND7, BEST1, BET1, BICDL1, BIK, BIRC3, BOD1L1, BRCA2, C14orf119, C1RL, C2orf76, CALY, CAMKMT, CAPN6, CCDC120, CCDC34, CCDC85B, CCL20, CCL28, CCZ1B, CDK18, CDK2AP2, CDKN2C, CDKN3, CDX2, CEL, CELA2B, CENPH, CENPU, CEP295, CEP41, CEPT1, CES1, CFAP20, CFB, CHDH, CHKB, CKAP2, CLGN, CLK1, CLK4, CNIH2, CNTN1, COA8, COL9A2, COPS7B, COX15, COXFA4L3, CPA1, CPLX2, CPM, CPNE1, CRIP1, CSF1, CSNK2A2, CTDSPL, CUL9, CXCL1, CXCL3, CXCL6, CXCL8, CYFIP2, CYP1A1, CYP3A5, CYS1, DCAF8, DDIT4, DENND2D, DHPS, DNAJC12, DSN1, DTX3L, DUOX1, DUOXA2, DUS1L, DUSP10, DUSP26, DYNC1I2, EEF1A2, EID2B, EIF2AK4, EIF4A2, ELAPOR1, ENDOG, ENPP2, EPPK1, EPSTI1, ERVK3-1, EVA1B, FAM184B, FASTKD1, FBXO17, FBXO8, FBXO9, FCF1, FCHO2, FGFBP1, FGL1, FHL1, FLNA, FLNC, FOS, FOXC1, FSTL3, FUT8, GEMIN8, GGPS1, GNAS, GNPDA1, GORAB, GPM6B, GPR137, GPR176, GPRC5B, GPRIN3, GPSM1, GSG1, GSTA2, GTF2H1, GTF2H2, H2AC6, HDAC9, HERC4, HGD, HKDC1, HLA-F, HLTF, HMGCL, HOOK2, HSPBAP1, IAPP, ICAM1, IFI6, IFRD1, IL15, IL1R2, IL32, INS, INTS5, IRAK1BP1, IRF1, IRF3, IRX2, ISG20, IVNS1ABP, KANSL2, KAT6B, KHDC4, KLC3, KLF10, KLF9, KRT17, KYAT3, LAMA3, LAMTOR3, LEAP2, LGALS9, LIN52, LRFN4, LRIF1, LRIG1, LRP8, LRRC10B, LRRC24, LRRC73, LTBP3, LXN, MAD2L1, MAGI2, MAML3, MAP1A, MAP3K10, MASTL, MCM6, MDK, METRN, METRNL, METTL15, MFSD12, MGAT4B, MGP, MITD1, MMD, MORC2, MRRF, MT-ATP6, MT-ATP8, MT-CO2, MT-CO3, MT-CYB, MT-ND1, MT-ND4L, MT-ND5, MT-ND6, MT1H, MT1M, MTERF3, MTO1, MUC12, MUC20, MXD4, N4BP2, NAGK, NANS, NAV2, NCF2, NCKIPSD, NDUFB5, NEU3, NEURL1, NEXN, NFKB2, NFKBIA, NFYB, NFYC, NME7, NOC3L, NOTCH3, NPDC1, NPIPB5, NPPB, NQO1, NR1D1, NR2F6, NUAK2, NUDCD1, NUP35, ODF2, ONECUT1, PACSIN2, PARVB, PCF11, PDGFA, PDZK1IP1, PGP, PHC2, PHKG1, PIGZ, PKN1, PLA2G4C, PLCD3, PLCG2, PLCXD1, PLCXD2, PLEKHA4, PLEKHA6, PLEKHG6, PLEKHH3, PLSCR1, PMAIP1, PNLIP, PODXL2, POLG2, POLR1A, PPP1R11, PPP1R15A, PPP1R1A, PSMB10, PSMC6, PTGES, PTPRH, PUDP, RAB10, RAB11FIP3, RAC3, RAET1L, RASA4, RASSF8, RECK, REG3A, RFX1, RFXAP, RHBDF2, RHOBTB3, RNASEK, RND1, RNF146, RPF2, RPP21, RPP25L, RPS27L, RPUSD4, RRP36, S100A4, SAP30, SARNP, SCG3, SDAD1, SEMA5A, SERP2, SERPINA6, SETD2, SFR1, SHQ1, SKA2, SLC12A2, SLC1A1, SLC25A25, SLC25A37, SLC2A4RG, SLC30A6, SLC35B3, SLC35E4, SLC3A1, SLC5A6, SLC66A2, SLC7A8, SLCO4A1, SMN2, SMUG1, SOCS3, SOD2, SPON1, STEAP4, STK11, STS, STX7, SYCN, SYT4, SYT5, TAMALIN, TAP1, TCEAL2, TCF7, TCIM, TEAD2, TECPR2, TESK1, TGFBRAP1, THSD7A, TIMM17B, TMED6, TMEM160, TMEM234, TMSB4X, TNFRSF11B, TNFRSF14, TPPP3, TPRN, TRAF1, TRIM69, TRMT10A, TRMT13, TSHZ2, TST, TTC33, TTC9C, TTN, TUBD1, TUBE1, TUBGCP5, TVP23B, UBD, UBE2M, UBE2V1, UBE2W, UGDH, UPK1B, USH1C, USP13, USP2, USP27X, VPS37D, VPS52, VWA5B2, WIPI2, WNK2, WWTR1, ZBTB24, ZBTB40, ZCCHC2, ZDBF2, ZDHHC13, ZER1, ZFP36, ZHX3, ZNF107, ZNF140, ZNF208, ZNF286A, ZNF331, ZNF667, ZNF714, ZNF774, ZNF853, ZSCAN1

Column: NIHMS1772547-supplement-Table_S12.xlsx-duct_major-gene
Genes (401): ACSL4, ACSM3, ACYP1, ADAMTS1, ADNP2, AK2, AK6, AKAP7, AKAP8, AKAP8L, AKR1B10, ALYREF, AMZ2, ANXA4, AP1G2, APCS, APIP, APOO, ARHGAP21, ARHGEF35, ARRDC4, ASPH, ASRGL1, ATMIN, BACE1, BACH1, BBIP1, BCAT2, BCKDK, BEND7, BET1, BLTP3B, BOD1L1, BORCS7, BORCS8, BRAP, BRD1, BTBD6, C6orf132, C9orf72, CA4, CAPN7, CBR4, CCDC85B, CCDC90B, CD47, CD81, CDC14B, CDK5RAP1, CDR2, CEACAM7, CELA3A, CELA3B, CENPB, CENPC, CEP95, CFB, CFTR, CHI3L1, CIAO2A, CMC1, CNBD2, CNDP2, CNPY3, COL4A1, COMMD10, COPS7A, CPA2, CPM, CRP, CRTC2, CRTC3, CRY2, CSF1, CSNK2A2, CSRP2, CSTF3, CTDSPL2, CTRB1, CTRB2, CYB561D2, CYB5B, CYP1A1, CYP1B1, CYP4V2, DAAM1, DAPK3, DARS1, DAXX, DDX24, DECR1, DEDD2, DGKZ, DHX9, DLG3, DMTN, DMXL1, DNALI1, DSTYK, DUSP8, DYNC1I2, ECI1, ECPAS, EFHC1, EFHD2, EGR1, EIF2AK4, EIF2D, EIF2S3, EMC2, ERLN, ESCO1, ETS1, EVA1B, EXOSC3, FADS1, FAF2, FDX2, FGFBP1, FH, FLRT2, FPGS, FRMD4B, FSTL3, GATM, GBA1, GCLC, GCLM, GGPS1, GIT1, GMNN, GNAS, GOLGB1, GOLPH3, GPRC5B, GPX2, GRK2, GTF2H2, H2AC6, H2AX, HDDC3, HECA, HES1, HHEX, HIBCH, HNMT, HSPA1A, IAPP, ICA1L, ICE1, ID2, IFI35, IFI6, IFT54, IGFBP6, IMMP1L, INAVA, INS, IRAK1, IRF2BPL, ITCH, ITGB3BP, ITPKC, IVNS1ABP, JUNB, JUND, KDM2A, KDM3A, KLC3, KLF9, KLHL36, KMT5A, KRCC1, KRT17, KTI12, LAMB1, LMO2, LMTK2, LRP3, LUC7L2, LYPD1, MACC1, MALT1, MAP1LC3A, MAP1S, MAP3K2, MAP3K8, MARCHF9, MAT2B, MATCAP2, MAZ, MCFD2, MED13L, METRN, MGAT4B, MGLL, MICU1, MID1IP1, MITD1, MRPS14, MRPS25, MRPS6, MRRF, MSH6, MT-ATP6, MT-ATP8, MT-ND1, MT-ND4L, MT-ND5, MTAP, MTCH2, MTLN, MXD1, MXD4, N4BP1, NBEAL2, NDUFB1, NDUFB3, NDUFB5, NDUFS7, NEDD4L, NFKBIZ, NIPAL1, NME7, NNMT, NOP14, NPC1, NPC2, NPNT, NR5A2, NRIP1, NSL1, OGFRL1, ORAI1, OSGIN1, OSGIN2, PARP14, PCDH1, PDGFA, PDGFD, PDHA1, PDHB, PDLIM2, PDLIM3, PELI2, PER3, PEX39, PFKFB3, PHACTR2, PHC2, PHF1, PHF14, PI4KB, PLEKHA4, PLEKHM2, PLS3, PLSCR1, PNLIPRP1, POLR1H, POM121, POM121C, PRDX3, PRKAR2B, PROX1, PRSS1, PRSS2, PSMD2, PTPRN2, R3HDM2, RAB11FIP2, RAB11FIP5, RAB12, RAB8B, RASD1, RASSF4, RB1CC1, RBM43, RBM6, RBP4, REG1A, REG1B, RESF1, RHBDF1, RIOK3, RORA, RPA3, RPE, RPS27L, RPUSD2, RRP36, RUNX1, RUVBL1, S100A1, SBDS, SDAD1, SDHC, SENP2, SERPINA6, SERTAD2, SESN2, SETD1A, SETD7, SFSWAP, SFT2D2, SH3GL1, SH3GLB2, SIK3, SKA2, SKIC3, SLC16A7, SLC18B1, SLC2A4RG, SLC30A1, SLC34A2, SLC35F5, SLC39A14, SLC3A2, SLC41A1, SLC44A1, SLC48A1, SLC66A2, SLK, SMG6, SMIM30, SNRK, SNX1, SNX10, SNX9, SOD2, SORBS3, SOS2, SPAG9, SPATA2, SPEN, SPHK1, SPINK1, SPOP, SSBP4, STT3A, STX7, SUCLA2, SUCLG2, SYNE1, SYNJ2BP, TAMALIN, TBC1D9B, TBCA, TCF7L2, TFF2, TGFA, TGFBRAP1, TGM2, THEM4, TLK2, TMC5, TMEM126B, TMEM256, TMEM43, TNFRSF11B, TPPP3, TPRN, TSHZ2, TSPYL2, TSPYL4, TTC39C, TUBA1C, TUBA4A, TUBB2A, TVP23B, TXNDC15, TXNIP, TXNRD1, UBD, UBE2L6, UBE2M, UBE2Q1, UBE2S, UBE2W, UBN1, UBXN2A, USO1, USP36, USP7, VPS72, WASL, WDFY1, WNK2, XPO6, ZBTB21, ZDHHC13, ZDHHC16, ZFAND2A, ZNF160, ZNF267, ZNF430, ZNF433, ZNF44, ZNF703, ZNF787, ZRANB1, ZZEF1

Column: NIHMS1772547-supplement-Table_S12.xlsx-endothelial-gene
Genes (551): ABL2, ABLIM1, ABRACL, ACAA2, ACE2, ACTB, ACTG1, ACTR3, ADAMTS4, ADCY3, ADCY4, ADD3, ADIRF, ADRA2C, ADSL, AGTRAP, AHCY, AKR1A1, ALDH3A2, ALDOA, ALG3, ALKAL2, ALKBH2, ALYREF, ANGPTL4, ANXA2, ANXA4, ANXA5, AP1M1, AP1S2, APOLD1, APRT, ARAP3, ARHGAP10, ARHGEF7, ARL4A, ARMCX4, ARMCX6, ARMH3, ARPC1A, ARPC4, ARRDC3, ASL, ATOSA, ATP6V0A2, ATP6V1B2, ATP6V1C1, ATP6V1D, BACE2, BCL2L11, BCL2L2, BCL6, BEST1, BIN1, BIRC3, BMERB1, BNIP3, BOD1L1, BRD1, BTBD10, C12orf75, C12orf76, C14orf119, C1orf174, C1orf54, C2orf76, C3, CALR, CAPN1, CARD8, CBR1, CBX4, CCDC3, CCL2, CCN1, CCND2, CCNG1, CCNG2, CD14, CD200, CD24, CD276, CD320, CD68, CD81, CDH11, CDH13, CDR2L, CELA3A, CELA3B, CHD3, CHST1, CHSY1, CINP, CISD2, CIZ1, CKLF, CKS2, CLDN4, CLU, CNN3, CNPY3, COA8, COL13A1, COL6A1, COLEC11, COLGALT1, COMMD3, COPZ1, COTL1, COX4I2, COXFA4L3, CPA2, CPE, CPM, CREB3, CREB3L2, CREM, CRYAB, CSF3, CSNK2A2, CSTB, CTHRC1, CTNNBIP1, CTRB2, CTSS, CUZD1, CXCL1, CXCL2, CXCL3, CYB5B, CYBC1, DAAM1, DAD1, DARS1, DBI, DBN1, DCPS, DCTD, DCTPP1, DDOST, DDX42, DEFB1, DENR, DGKD, DHRS4L2, DHX32, DKK3, DLL4, DMAC2, DNAJA4, DNAJC11, DNAJC21, DPH7, DPYSL2, DPYSL3, DRC11, DUSP2, DUSP23, EBPL, ECHDC1, ECHS1, ECSCR, EDNRA, EDRF1, EFHD1, EGR1, EID2, EID2B, EIF2B2, EIF3E, EIF4EBP1, ELF3, ENO1, EPCAM, ERGIC3, ETV3, EVA1C, F3, FABP5, FAM107B, FAM114A1, FAM76B, FAM8A1, FBL, FCHO2, FCN3, FDFT1, FGF2, FKBP1A, FLII, FMNL3, FN1, FOXC1, FOXK2, FRMD4B, FRZB, FSTL3, FUOM, FXYD3, FXYD5, G0S2, GAPDH, GDI2, GEM, GET1, GLOD4, GLUL, GMEB2, GNAS, GOLGB1, GOSR2, GPATCH2L, GPS1, GRK5, GSKIP, GSTA1, H2AC25, HADHB, HLA-DRB5, HMGA1, HMOX1, HNRNPA1L3, HPF1, HSBP1, HSD17B11, HSF2, HSPA1B, HSPA8, HSPB6, HYOU1, IAPP, ICA1, IDH2, IFIT2, IFNAR1, IFT54, IFTAP, IGFBP5, IL1R1, IL32, IMPDH1, IMPDH2, INAFM2, ING5, INHBB, INO80C, INS, IRX2, ISOC1, ITGA5, ITGB3BP, ITM2C, ITPKB, ITPKC, JDP2, JMY, JOSD2, JPT1, JUND, KAT8, KCNE4, KCTD12, KLF3, KLF9, KRCC1, KRT18, KRT7, KRT8, KRTCAP2, LAMB2, LAMC1, LAMC3, LAMTOR2, LCMT1, LCN2, LEMD3, LGALS1, LGALS3, LIMK2, LMTK2, LOXL2, LPCAT2, LPIN2, LRP3, LSM2, LXN, LY96, MALT1, MANF, MAP3K2, MAPKAPK2, MCM7, MFGE8, MGST1, MGST2, MIB2, MICOS10, MID1, MIF, MLLT6, MMP14, MMP2, MMP7, MPHOSPH6, MPST, MRPL53, MRPL58, MRPS6, MSL3, MT-ATP8, MT1G, MTIF3, MTSS1, MXD4, MXRA7, MYADM, MYC, MYCN, NAA10, NAGK, NAV2, NCS1, NEU4, NFKBIE, NHERF1, NIBAN2, NID2, NKX2-3, NME2, NNMT, NOTCH4, NQO2, NUDT22, NUP62, NUTF2, OCIAD2, OLFM4, OLFML2A, P4HA1, P4HA2, P4HB, PAPSS1, PARP1, PCBD1, PDE1A, PDGFB, PDHA1, PDIA4, PDIA6, PDK4, PDLIM7, PEX39, PGF, PGK1, PGP, PHC2, PHF3, PIK3R1, PIK3R3, PITPNM2, PKM, PLA2G1B, PLEKHO1, PLOD1, PLOD3, PLP2, PLXND1, PMP22, PNN, POLD2, POLR2E, POLR2G, POU2F1, PPIA, PPIC, PPP1CA, PPT1, PRCP, PRDX3, PRELP, PRKCSH, PROSER2, PRRX1, PRSS2, PSAP, PSMD9, PTPN2, PTTG1, PXDN, PYCARD, RAB11FIP1, RAB13, RAB21, RAB34, RAD9A, RALB, RARS1, RASGRP3, RASSF8, RB1CC1, RBM27, RBM33, RCAN1, RDH14, REG1A, REG1B, REG3A, REG3G, RGS2, RGS3, RHOJ, RHOQ, RILPL1, RIPK1, RNF213, RPA3, RPAIN, RPF2, RPL13A, RPL17, RPL31, RPL36, RPL7, RPN1, RPS10, RRP36, S100A10, S100A11, S100A16, S100A6, SAMM50, SAP30, SAP30L, SAT1, SCCPDH, SCD, SDC4, SDHAF3, SEMA3G, SERINC5, SERPINA1, SERPINE2, SFRP2, SFXN3, SH2D3C, SH3BP5, SH3YL1, SIK3, SIRT2, SLC16A3, SLC1A5, SLC25A28, SLC35A4, SLC35B2, SLC39A1, SLC49A4, SLC4A2, SLC7A11, SLK, SMAGP, SMG6, SMS, SMTN, SNAPC1, SNAPIN, SND1, SNX12, SNX13, SOBP, SPHK1, SPINK1, SPINT2, SQLE, SQOR, SRD5A3, SRGN, SSH1, SSR3, ST3GAL6, STIP1, STK10, STMN1, SYNM, TADA2B, TADA3, TAMALIN, TBX2, TBX3, TDP2, TFPI, TFPI2, TIMCC, TIMP1, TIPE1, TMED3, TMEM14A, TMEM258, TMEM43, TMOD1, TMSB10, TMSB4X, TNFRSF12A, TOMM34, TP53, TP53INP2, TPGS2, TPI1, TPPP3, TRAM2, TRAPPC1, TRAPPC10, TRUB2, TSPO, TTC9C, TUBB, TVP23B, TWF2, TXNIP, UAP1, UBALD2, UBE2H, UBR1, UCK2, UGDH, USB1, USF3, USO1, USP7, VAMP8, VASP, VPS35, VSTM4, WDR77, XPA, ZBTB24, ZBTB7A, ZC3H12A, ZC3H12C, ZCCHC2, ZEB2, ZFP1, ZNF160, ZNF331, ZNF480, ZNF529, ZNF562, ZNF567, ZNF708, ZNG1E, ZYG11B

Column: NIHMS1772547-supplement-Table_S12.xlsx-hybrid-gene
Genes (335): ACTB, ACTN4, ACTR3, ADCYAP1, ADI1, AGT, AK6, ANKH, ANKRD13C, ANKRD36C, ANXA2, ANXA4, AP1AR, APC, APRT, ARCN1, ARHGEF7, ARPC5, ATF7IP2, ATMIN, ATP2A3, ATXN1, B2M, BACE2, BCL3, C14orf119, C15orf61, C1QL1, C1orf122, CALM2, CALY, CAMK2N1, CAP1, CAPN1, CARHSP1, CASP4, CCDC57, CCL2, CD81, CDKN2D, CEBPG, CEL, CELA2A, CFTR, CHCHD7, CHN1, CIRSR, CKB, CLDN5, CLDN7, CNDP2, CNN3, CORO1B, CPEB4, CREBRF, CRELD2, CREM, CRH, CRMP1, CTBS, CTSF, CTSH, CTSS, CUL3, CXCL16, CXCL2, CXCL6, CXCL8, CXCR4, CYBA, DDIT4, DDX42, DERA, DLK1, DYNC1I2, DYNLL2, DYRK1A, ECH1, ECHDC1, EEF1A2, EID2, ELAPOR1, ELF3, ELOVL1, EPB41L3, ERO1B, ETHE1, FABP5, FAM171B, FAM229B, FAM3B, FBXO22, FDPS, FH, FHL1, FLNB, FOSL2, GALNT8, GID8, GJD2, GLUL, GNA11, GNAO1, GNAS, GNG5, H2AC25, HADH, HDGFL3, HDHD3, HLA-B, HLA-E, HNRNPA2B1, HOPX, HSD17B10, HSPB1, ICE1, ID1, ID2, ID3, IDH2, IER3, IFI27, IFITM2, IFITM3, IGFBP2, IL32, ILK, IRF1, ISG15, JPT1, JUND, KCTD12, KIF1A, KIF5C, KLF6, KLHL42, KNOP1, KRT18, KRT19, KRT7, KRT8, KRTCAP3, LBH, LCN2, LDHA, LIN7B, LMAN2, LY6H, MAFG, MAP1A, MAP1B, MAP1LC3A, MAP3K2, MAPRE3, MCL1, MED11, MEF2A, METRN, MICOS10, MOAP1, MPST, MRC1, MRPL13, MRPL15, MRPL27, MRPL3, MRPL32, MRPL52, MRPS14, MRPS18A, MSMO1, MT-ATP6, MT-ATP8, MT-ND1, MT-ND4L, MT-ND5, MTDH, MXRA7, MYH9, MYL12A, MYL9, MYO1C, NAMPT, NECAP2, NEURL1, NEURL3, NFKBIA, NFKBIZ, NIFK, NKX2-2, NKX6-1, NME3, NPC2, NPTX2, NR1D2, NRP1, NSL1, NUCB2, OLFM2, OLFM4, P4HTM, PACSIN2, PAFAH1B3, PARD6A, PARP6, PARVB, PCNA, PDCD7, PDHA1, PDLIM3, PFKFB2, PGK1, PIK3C2A, PIP4P2, PJA2, PLAUR, PLSCR1, PODXL2, POLE4, POLR2E, PPIA, PPIC, PPP1CA, PPP1R11, PPP1R1A, PPP4C, PSMB8, PSMB9, PSMC4, PSME1, PTEN, PTPRA, PURB, RAB11FIP2, RALB, RBBP6, RBM12, RBM33, RBM47, RBP4, REEP2, RHOB, RHOC, RNASET2, RNF213, RNF5, RRP7A, RUFY3, RYBP, S100A11, SAMD4B, SAT1, SCAMP5, SCN1B, SDCBP, SDHC, SEC24A, SEC24D, SEPTIN9, SERINC2, SERP2, SERPINA1, SETD2, SHISAL2B, SLC22A17, SLC25A36, SLC29A4, SLC35A4, SLC66A2, SLC6A6, SMARCC1, SMC1A, SMCO4, SOD2, SORL1, SPP1, SRI, SRSF3, SRSF7, SSBP4, ST14, STMN1, STMN3, SUCLG2, SUCO, SURF1, SYNE1, SYT13, TAB2, TAF10, TAGLN2, TAGLN3, TAPBP, TAX1BP3, TBC1D15, TCIM, THRA, TLK1, TMEM126B, TMEM51, TMEM59L, TMSB10, TMSB4X, TMX4, TNFSF10, TOMM34, TPM1, TRAPPC1, TSFM, TSPAN8, TSPO, TSPYL2, TUBA1A, TUBB, TUBB2B, TYMP, UBE2M, UBE2Q1, UBL3, UCHL1, UGP2, VAMP8, VEGFB, VMP1, VPS26B, WDR1, WDR26, WDR74, WFDC2, WHAMM, WNT4, ZFP36, ZNF326, ZNF655, ZNF91

Column: NIHMS1772547-supplement-Table_S12.xlsx-immune_stellates-gene
Genes (288): A2M, ABRACL, ACBD3, ACSL4, ACTR3, ADAM9, ADIRF, ADM, AKAP9, ALOX5AP, ANXA4, AP3S1, ARHGAP29, ARHGEF12, ARL4A, ATP5MJ, ATP5MK, ATP6V1B2, AZI2, BAZ1A, BCL2A1, BGN, C11orf96, C17orf58, C1QB, C1S, CALCOCO2, CALD1, CCDC50, CCL20, CCL7, CD48, CD81, CDC40, CDC42SE1, CDKN1C, CENPB, CFAP97, CLDN4, CLEC11A, CLK3, CNDP2, COL18A1, COL1A1, COL3A1, COL4A2, COL6A1, COL6A2, COL6A3, COLEC11, COMMD5, CORO1A, CORO1C, COX17, COX7A2L, COXFA4L3, CPE, CRLF1, CSTA, CSTB, CTSL, CYBB, DDX24, DEFB1, DEPP1, DPT, DST, DUSP10, DYNC1I2, DYRK2, EIF2AK4, EPB41L2, EPS8, ETFA, FAT1, FBLN1, FCER1G, FNBP4, FOLR2, FOXP1, FXYD1, G0S2, GK, GMFB, GNAS, GNPTAB, GOLGA4, GOLGB1, GPSM3, GSN, GTF2F2, GYPC, H2AJ, H4C3, HLA-DPA1, HLA-DQB1, HLA-DRB1, HMGA1, HMOX1, HNMT, HSPA1A, HSPA1B, HSPB6, ICE1, IER3IP1, IFIT3, IGBP1, IGFBP4, IGFBP5, IGFBP7, IL32, INS, INSIG1, ITGB5, JUND, KAT8, KCNE4, KLF9, KRT18, KRT8, LCN2, LHFPL6, LILRB4, LITAF, LRPAP1, LST1, LUM, LUZP1, LYSET, LYST, LYZ, MARCO, MFAP4, MFGE8, MGP, MIA3, MIF, MMP9, MPRIP, MRPS26, MT-ND6, MT1E, MT1G, MT1M, MT1X, NAGLU, NASP, NBL1, NCK2, NCOA7, NDUFA1, NDUFA3, NDUFA7, NDUFB5, NDUFS1, NFIL3, NOP10, NOTCH2, NRIP1, NUCKS1, NUDT14, OLFM4, OSM, OTOA, PALLD, PCM1, PCNX4, PCOLCE, PDGFRB, PEBP1, PET100, PIK3IP1, PIK3R1, PILRA, PKIG, PLAUR, PLEKHA3, PLEKHO2, PMAIP1, PNLIP, PPM1G, PPP1CB, PPP2CA, PPP4C, PPTC7, PSMD14, PSMD3, PTGDS, RAB1A, RAB31, RAB34, RAB7A, RAMP1, RB1, RBM25, RBM47, RCN1, REG1A, REG1B, REG3G, REXO2, RGS16, RGS5, RHOBTB3, RIT1, RNASE2, RNASE6, RNF130, ROMO1, RORA, RPL17, RPL31, RPL36A, RPS17, RSBN1L, RSU1, S100A10, S100A11, S100A4, S100A6, S100A8, S100A9, SDC4, SDCBP, SDHC, SEC61G, SELENOT, SERINC5, SERPINB2, SETD2, SFRP2, SFT2D1, SLC16A3, SLC31A2, SLC7A11, SLC7A7, SNRNP27, SNX9, SOCS2, SOD3, SORBS3, SPARC, SPATS2L, SPG21, SPINK1, SPINT2, SPP1, STARD3NL, STMP1, STXBP2, SUB1, TACC1, TAF9, TAGLN, TBX2, TBX3, TCEAL3, TENT5A, TFPI2, THOC7, TIMP3, TMA7, TMED2, TMSB4X, TOR1AIP1, TPD52L2, TPM2, TPRKB, TPSAB1, TPSB2, TRIM28, TUBB2B, TXN, UBAP1, UBC, UBE2Q1, UGP2, UQCC2, UQCR11, UQCRH, VMA21, VMO1, WASL, YWHAZ, ZBTB38, ZFAND6, ZNF428, ZNF706

Column: NIHMS1772547-supplement-Table_S12.xlsx-pp-gene
Genes (506): A1CF, ABCC8, ABCC9, ABHD17A, ABRACL, ACBD3, ACOT13, ACTN1, ACTR3, ADA2, AKAP8L, AKIP1, ALAS1, ALDH1A1, ALPK3, ANKLE2, ANKRD11, ANXA4, ANXA6, AP3S1, AQP3, ARG2, ARHGAP21, ARID5B, ARIH1, ARL4C, ARPC1B, ASB1, ASPH, ATP5PD, ATP6V1C1, ATP6V1D, ATP9A, B2M, BANF1, BAX, BBLN, BCL7C, BHLHE40, BHLHE41, BLVRB, BOD1L1, BTBD6, BTBD7, BTF3L4, C1QL1, CACNA2D1, CALM2, CALM3, CALY, CAMTA1, CAPZB, CARHSP1, CCDC66, CCDC90B, CD164, CD200, CD81, CDKN1A, CDKN1C, CDV3, CENPB, CFAP410, CHCHD1, CHCHD7, CHD2, CHMP4A, CHMP5, CHPF2, CKB, CKLF, CLDN7, CLGN, CLIC1, CNIH2, CNP, COA3, COA4, COA8, COG3, CORO1B, COX20, COXFA4L3, CPT2, CRB3, CREB5, CREBRF, CRIPT, CRY1, CRY2, CRYZ, CSNK1E, CSNK2A2, CSTB, CSTF3, CTBS, CTSB, CYB561, CYFIP2, CYLD, DAZAP1, DBNL, DCTPP1, DDIT4, DEDD2, DEPP1, DHX9, DIS3, DLK1, DMAC1, DNAJA4, DNAJB1, DNTTIP2, DPM3, DPY30, DPYSL3, DUSP8, DYNC1I2, DZIP3, EEF1A2, EID2, ELF3, ELP4, EPHX1, ERGIC2, ETFA, ETFDH, ETV1, EVA1A, FABP5, FAM120A, FAM131C, FAM168B, FAM76A, FFAR1, FGB, FKBP1A, FNBP1L, FNBP4, FTH1, FTL, FXYD2, FXYD3, FXYD5, GABARAP, GADD45A, GADD45G, GAMT, GBA1, GCH1, GGNBP2, GGPS1, GLMP, GLRX, GLS, GLUL, GNA11, GNA12, GNA13, GNAS, GNG12, GNG5, GOLGB1, GPATCH2, GPC6, GSK3A, GSTA4, GSTK1, GTF2H5, GTF3C4, GTF3C6, HABP4, HADH, HDAC2, HDDC3, HEPACAM2, HES6, HIPK1, HLA-B, HLA-E, HLF, HNRNPA2B1, HOPX, HSBP1, HSD17B11, HSP90AB1, HSPA1A, HSPA4, HSPA5, IAPP, ICE1, ID1, ID2, IER3, IFT74, IL6R, ILK, IMMP1L, INTS6, IP6K1, ISL1, ITFG1, JPT1, JUNB, JUND, KCMF1, KCNJ8, KCNMB2, KGD4, KIAA0232, KLF9, LAMTOR5, LAPTM4B, LARS1, LATS1, LCN2, LDHA, LMAN2, LMNA, LMTK2, LRP10, LRRC10B, LSM6, LYRM7, MACROH2A2, MAGOHB, MAN1A1, MAPKAPK2, MARCHF9, MAST4, MDK, MDM2, MEA1, MFSD1, MGST2, MIB1, MIB2, MICOS10, MKNK2, MLF1, MLLT11, MMAB, MOAP1, MORN2, MPHOSPH6, MPV17, MRLN, MRPL13, MRPL24, MRPL27, MRPL3, MRPL32, MRPL52, MRPS14, MT-ATP6, MT-ATP8, MT-ND1, MTCH1, MTCH2, MTDH, MTHFS, MTLN, MUC13, MXRA7, MYH10, MYL12A, NAMPT, NCBP2AS2, NDUFA11, NDUFA13, NDUFA3, NDUFA7, NDUFB1, NDUFB2, NDUFB3, NDUFB5, NDUFS6, NEDD4L, NEUROD1, NFE2L2, NHERF1, NHP2, NISCH, NKAPD1, NKX2-2, NKX6-1, NOP10, NPC2, NPY, NR1D2, NRIP1, NSF, NSMCE1, NTPCR, NUMA1, ORMDL2, OSBP, OSCP1, OSER1, P4HA2, PAPSS2, PARP1, PARVB, PAX6, PCP4, PDCD10, PDCD7, PDHB, PEG10, PER1, PER3, PGAP1, PGM2L1, PHF14, PI4KB, PIGF, PIN4, PITHD1, PKM, PLEKHA3, PLGRKT, PLK2, PLP2, PLSCR1, PNPLA2, PNPLA4, PNPLA8, POLR2K, POLR2L, POM121, POM121C, PPIA, PPP1R11, PPP1R14B, PPP1R1A, PPP4C, PPP4R3A, PRDX3, PREPL, PSD, PSMA4, PSMB1, PSMB8, PSMD7, PSME1, PSME2, PSPC1, PTP4A1, PTP4A3, QDPR, R3HCC1, RAB11FIP5, RAB21, RAB39B, RAB3C, RB1CC1, RBBP6, RBM33, REG3A, RETREG1, RGS2, RHOA, RHOB, RIN2, RNASEH1, RNF14, RNF146, RNF213, RNF5, RNF6, ROMO1, RORA, RPP21, RPS27L, RRAGC, RSBN1, RTL8C, S100A10, S100A11, S100A6, SCP2, SDCBP, SDHC, SDHD, SELENOF, SEPTIN9, SERF2, SERPINA1, SESN2, SETD2, SGMS2, SH3GL1, SH3GLB2, SIRT7, SLC22A17, SLC25A36, SLC35B2, SLC3A2, SLC40A1, SLC66A2, SLC6A6, SMCO4, SMIM22, SMIM30, SMIM5, SMOC1, SNCA, SNRPG, SOD2, SOX4, SPAG1, SPATA7, SPEN, SPINK1, SPTSSB, SQSTM1, SREK1, SRP68, SRSF7, STARD10, STAT1, STMN2, STX3, STX8, SUCNR1, SUN1, SUPT6H, SUZ12, SYNE1, SYNJ2, TALDO1, TAPBP, TAX1BP3, TBC1D15, TCEAL1, TESK1, TFPI, TGFBRAP1, THYN1, TIMM17B, TIMP2, TLK2, TM2D1, TM4SF4, TMBIM4, TMEM123, TMEM126B, TMEM176A, TMEM176B, TMEM256, TMEM45B, TMEM50A, TMSB10, TMSB4X, TOGARAM1, TOR1AIP1, TPM1, TRAPPC1, TRIM33, TSC22D4, TSPAN31, TSPO, TSPYL2, TTC14, TTC19, TTC39A, TUBA1B, TUBB, TUBB4B, UBA1, UBC, UBE2D1, UBE2J1, UBE2L6, UBE2M, UBE2Q1, UBE2S, UGDH, UQCC2, UQCC5, USP47, USP7, VAMP8, VCF1, VEGFB, VMP1, WBP11, WDR37, WHAMM, YLPM1, YME1L1, YTHDC2, ZBTB43, ZC3H6, ZCCHC10, ZDBF2, ZDHHC12, ZFAND2A, ZFP36, ZNF12, ZNF292, ZNF358, ZNF431, ZNF483, ZNF787, ZNF91
